Gene lists read by software from the paper's tables and supplementary files (Rummagene). Names were converted to human gene symbols, whatever the organism studied; row order is not kept.

Genes (5): ATM ATR MDC1 SMC1A TOPBP1
Column: v1.xml-Table_1-A

Paper: PMC5572651
